Source: Rummagene, which extracts columns of genes from supplementary tables. Genes are given as human symbols even where the study used another organism, and not in the table's order.

Genes (1414): NDUFV1, PPP1CC, MYL6B, RPL31, PLAC8, BEST1, GGH, BEX3, GAMT, PGAM1, NFKBIA, ZNF331, RPS4X, TLE4, ARL2, PLEKHF1, APLP2, ACADM, PEPD, LAPTM4A, MCUB, DYNLL1, RPL14, CST7, PPM1K, TSG101, CD3G, ARL6IP5, SPOCK2, SUB1, CHORDC1, TIMP1, IL7R, IFI44, RPL13, GADD45GIP1, VPS28, PPA2, TBC1D10C, GPR183, RAP1A, CDC42EP3, SYTL1, IFI6, RPS6, EIF6, CAST, IGFBP7, PRF1, SLC67A1, ACTR3, CD52, MAFF, MICOS10, GADD45B, MBP, TMEM147, UGP2, RPS16, NDUFAB1, H2AZ1, TUBA4A, SKP1, ECHDC1, ATM, COPS9, PCSK1N, RAB1A, CYP17A1, NDUFAF8, GRHPR, RPL36A, TPMT, PSMD8, PTGR1, AP2S1, APMAP, STK4, RPS27, SNRPE, NPR3, GLYAT, QDPR, PRSS23, MACROD1, RPL21, EEF1G, RPS13, IDH2, NOP10, TGIF1, NAXE, CNIH1, H2AJ, CCL3, HSPA1A, SLC37A4, SMIM7, RTKN2, RPS15, GSTA2, BST2, HMGN1, DNAJC19, XAF1, KLHDC2, S100A1, SPON2, GTF2H5, FTL, KRT86, COX6B1, IER2, UQCRFS1, RPS8, MPC2, KIF22, AURKAIP1, PRAP1, OASL, NDUFB4, PDIA3, PAXX, EIF4A1, CCL5, MRPL43, PTPN7, VAMP8, RNF213, NDUFV3, TMEM14C, UQCR10, RAB5IF, SF3B6, CHST2, CLDN2, CTSB, CYBA, DNAJA1, DUSP23, SCAND1, ATP5MC2, SCP2, UCP2, C12orf75, MAGEH1, PLAAT4, CREM, GLS, VDAC1, ATP5ME, OCIAD2, ACSM2B, TPT1, BEX2, MT-ATP8, PCBD1, CCND2, N4BP2L2, CLTA, FLNA, TUBA1A, BIRC3, UQCR11, TMEM123, SORD, GNG2, SLC16A3, CRYZ, DDC, FYN, UQCRQ, RNF186, PIP4K2A, VASP, ADGRE5, RANBP2, LGALS2, IFI35, KDELR1, MORF4L2, PTPRE, GPX1, CD59, CXCR4, PPP1R18, PTP4A1, MRPS35, DAO, TNFRSF1B, HLA-F, FCGRT, ACP1, DUSP4, TSC22D3, NOP58, TMEM205, FBP1, GALM, ZFAND2A, LAP3, TRAPPC6A, PHYH, NUPR1, ACOT7, H3-3A, MGAT4A, SYPL1, ATP5MJ, IGLL5, RORA, PSME2, NDUFB9, PDZK1IP1, ICA1, MRPL24, ARLN, ISCU, ATP5F1B, EID1, AKR1A1, PLIN2, SLC25A1, UQCRB, CMC1, AK4, ISOC2, PHB1, UQCC2, MRPL27, CTNNB1, IGFBP4, BLOC1S1, MRPL18, AKAP13, RNASEH2C, IFITM3, PAK2, STOML2, MCCD1, CTXN3, ACP5, RPS18, ACAT1, RPS23, MAP3K8, VIM, CCL4, SLC7A7, AKR7A2, RELB, STAT1, CACYBP, GSTO1, DEDD2, FOXP1, SCOC, ATP5F1A, CMBL, PERP, EPHX2, HBA2, GALNT11, USP15, SLC22A8, STAT4, NDUFB10, RPL34, RPS4Y1, HMGN3, TAF7, SEPTIN6, MCRIP2, LITAF, NDUFS4, CAPG, RBCK1, NAP1L1, TMEM176A, SIGIRR, ELOB, DNAJB6, VAMP2, SRGN, ZFP36L2, IL2RA, KPNA2, ACTB, WDR83OS, SRSF11, LIMS1, DUSP2, AIG1, GSTP1, COMMD1, ZSWIM7, NDUFV2, BZW1, NDUFB7, FMO1, TNFRSF25, SNU13, PDCD1, HSP90AA1, TNFRSF4, STX7, GTF3C6, MIOX, TUBB, RHBDD2, MORN2, RUNX3, APOC1, PSMB9, SNX9, CCNG1, ALDOB, RASSF1, RSAD2, PFN1, RBX1, GET3, RHOB, RBM39, HADH, ANXA6, GZMK, NAP1L4, KLRB1, AKIRIN2, MTCH2, KIR2DL4, MYLIP, HSPA8, VTI1B, UQCC3, FOSL2, RPL32, EIF3E, MRPL51, BCAS2, PTPRCAP, OSTF1, MRFAP1, BDH2, CEBPB, SLC25A5, CFLAR, CD53, SMAP2, SELENOP, DNAJB1, TOB1, HSD17B10, RAB27A, HLA-DRB5, TMEM258, RPS27L, PDZK1, SPN, PRMT2, BBLN, ECI2, LAIR2, RPL23A, XCL2, GZMA, APOE, LAMTOR5, NDUFB3, NSMCE1, KLRD1, SMIM26, FCRL6, CYC1, CCL3L3, WSB1, ARPC5, ATP5F1D, HGD, CUTA, GPR65, TNFRSF9, ARPC2, CRYM, TSHZ2, ACO2, PGK1, CCR6, FUOM, POLR2H, GSPT1, MAF, CALM3, NAA20, NCOR2, RNF5, REXO2, KLRG1, OAS3, MT-ND4, DYNLT1, CYB5A, CYRIB, CD164, NOP53, SUCLG1, PTMS, ICOS, PSMB8, SLC22A6, MRPL13, CD27, DIP2A, GIMAP7, MT-ND2, FKBP2, INS, SH2D1B, SLC2A3, CD28, ETFB, AOAH, CCT4, MT1H, CD82, CCS, CRTAM, ARID5B, UQCRH, AHI1, CD300A, ARL3, WFDC2, SNX5, NINJ1, SLC5A12, RPL3, DNAJA4, SLIRP, METTL26, DBI, DENND2D, G3BP2, SERPINB1, HERPUD1, COX5B, BHMT, CORO1B, NDUFC1, TUBB4B, TRA2B, CLEC2B, RPL30, CYSTM1, KLF2, NDUFB6, HADHB, FOLR1, BLVRB, EIF4A2, RGS10, TBCA, MT-CO3, MRPL40, CISD1, LSM4, REG1A, SMIM30, MRPL34, RPL10A, RPSA2, RPL35A, FCER1G, RPL10, SAT2, ZNHIT1, MT-ND3, TPM1, CCNI, PLSCR1, RPL5, MSI2, LIMD2, GABARAPL1, YPEL5, C1orf162, COXFA4, ACAA1, GLIPR2, AK2, PARK7, S100A11, ATOX1, HLA-DQA1, MAP3K13, STING1, ALDH2, STK10, ICAM2, RPS12, RNASET2, NDUFS8, DAD1, SH3BGRL3, ACMSD, MCL1, NAT8, ITGA1, DUSP1, COX20, EPSTI1, CD55, NDUFS2, SHFL, TXK, VPS29, PIK3R1, GAPDH, BPHL, CCR7, PKIG, CD8A, SNRPD3, CAPZA2, CTSW, FGFBP2, PMAIP1, HLA-E, NCF1, SERPINB9, RPS25, LAMP1, PNN, CHN1, SAMD9, ATF3, ZBTB38, TUBA1C, CES2, GPX4, ITM2B, NEU1, BTG2, ARL4C, HDHD3, SLC25A39, SYTL3, HBB, CALM1, ANKRD28, PMVK, JUN, RPS10, BTG1, CTSS, RPL22, VPS37B, MBNL1, DNPH1, GABARAP, LDHB, EFHD2, NDFIP2, CLTRN, CD47, RNF19A, PSME1, PRODH2, P4HB, SLC16A9, HSBP1, ADH5, KLRC2, S100A13, PRDX1, LYZ, FAHD1, MRPS26, CHCHD10, ANAPC13, ALDH6A1, OAZ1, AQP1, MTPN, MDH1, ATP5PD, PGRMC1, LTAP1, UBL5, ANGPTL4, WDR1, ZFP36, ADI1, PTPN12, SERPINB6, PPP1CA, VOPP1, TNFAIP3, ABRACL, MSRB2, IQGAP2, NDUFS6, MRPS23, RPLP1, TMEM174, CCDC167, TALDO1, MT1G, PTTG1, SORL1, MT1X, ACADVL, NDRG1, NDUFA10, PPDPF, CD24, CD99, MT-ND1, GBP2, TNIP1, HPD, CYP4F2, FAM107B, SERPINA1, RGS1, ATP5PB, PRKCH, MATK, CRYAB, PSMB3, PDK4, PIK3IP1, PHPT1, AGXT2, MYL6, METTL9, EEF1B2, RTN4, PTPRC, NDUFAF3, SELL, TIMM10, CKLF, ARPC5L, NFE2L2, IER3IP1, PXMP2, SH3BP5, SH3BGRL, RPL6, ARPC4, GPD1, ATP6V1E1, HINT2, TRAF3IP3, RBPJ, METRNL, GPX3, MSN, CTSL, CKS2, MT-ATP6, JUNB, IL2RB, RPL36, GBP5, MICOS13, MRPS15, NDUFA13, ETFA, MGST1, CCL4L2, ITM2A, FABP5, KIAA1191, NENF, ADGRG1, GLRX, PPP1CB, SLA, NAA38, IMPA2, MT-ND6, GHITM, TNFRSF18, EEF1A1, MYO1G, SELPLG, ATP5PF, HSPH1, MYO1F, SERTAD1, HSD17B8, ATP5MF, ECHDC2, ATP1B1, RPL4, CALR, RPS17, POLR2L, EVI2A, CLDN10, HLA-DPA1, SPINK1, MDH2, ECHS1, RAB11FIP1, IFRD1, CXCR6, TMEM141, S1PR5, LMNA, FKBP4, CARD16, STK17B, JMJD6, GBP1, ARPP19, WNK1, CXCL14, PDCD4, GNLY, PPA1, MIEN1, SNX3, PDCL3, GATM, LYRM1, IFIT3, CD63, BATF, RHOG, TMEM219, IFITM1, CX3CR1, DRAP1, HMGCS2, FOSB, TSC22D1, NT5C3A, ZBED11, AKR1C3, CHCHD1, TMBIM6, PRKAR1A, TAP1, CEMIP2, HSPE1, NICOL1, ECHDC3, ASPDH, CISD3, RPLP2, SLC3A1, CD96, TIMM13, CD69, SRSF2, COX7A2, EEF2, MIF, FHIT, FCGR3A, PSMB10, RPL37A, LDLRAD4, CNDP2, IFI27, TMEM256, RNF166, PHLDA1, SPATS2L, BHMT2, RPL41, HOPX, TSPO, VMP1, TSTD1, ZAP70, FOXP3, RPL18, LGALS3, ALDOA, SFTPC, NKTR, DSTN, FTH1, SERF2, FNIP1, CYP4A11, ID2, BKGD, SAT1, TTC39C, MT1E, KLF6, UGT2B7, YWHAQ, LCN2, NQO2, TNFSF10, CLIC1, ATP2B1, HCST, BNIP3L, FAM177A1, TM7SF3, NBEAL1, EML4, DAB2, NDUFB1, RIDA, NHERF1, MT-CYB, COX6A1, C1orf21, SRPK2, HAO2, BBOX1, CMTM7, MGST3, COX8A, MGP, LCP1, GCSH, LAYN, VKORC1, HSPA1B, NDUFA1, PLK3, FXYD2, RBP5, RPS26, COX6C, HSPD1, RPL17, SARAF, UBE2D2, SLC27A2, TIGIT, RPLP0, TPST2, PIM3, PRDX3, TCF7, ARPC1B, TMEM167A, PDE4D, PRR13, DCXR, IFI44L, ACY3, FABP1, RPS2, CRYL1, INPP5D, JAK1, HSP90AB1, TCP1, ATP6V0D1, PRDM1, ACOT13, FKBP3, SOCS3, CLU, RPL7, ALB, HMGB2, TSPYL2, NBDY, SKAP1, ATP5MC3, IRF9, IFI16, CLIC3, RPL13A, MSRB1, MT2A, DDT, UTRN, BSG, ZNF683, POLR2G, AGMAT, TMEM230, HNRNPH1, RPS5, MRPS33, RPS9, MRPL57, CAT, TCF25, MAPK1, RAP1B, SAMD9L, CD160, S100A6, MGST2, COX16, BANF1, HIGD1A, NR4A2, COX7C, PBXIP1, HSDL2, MTHFS, ISG20, COTL1, DPEP1, JAML, GSDMD, CMTM6, PRDX5, NEDD8, MPC1, RIPOR2, ARID4B, ETF1, NHP2, CYB5B, NDUFS3, FKBP5, SYAP1, TXN, C1QBP, DOK2, CLDND1, B3GNT7, POLR2J3, CSRNP1, ITGAE, ATP5MC1, PTMA, LSM3, MYOM2, HINT1, CD247, ATP5MK, CD2, PTGDS, RNF181, SIT1, ITGB2, CEP78, EIF3G, STOM, RPL11, NPC2, UBB, MRPS25, GLUL, ATP5PO, RAB5C, NABP1, LYAR, PEBP1, PPP1R2, LAMTOR1, SHMT1, PPP1R16A, RPL19, IFNG, RPL9, HAVCR2, LTB, SLC7A9, CCND3, SAMD3, RPS29, HSPB1, ITGAL, BCLAF1, SAP18, TRIM22, ACADS, AZGP1, MT-ND5, CAPN3, RBM25, TTC38, MPST, NIT2, MYADM, PAH, CTSD, AREG, ITGB7, NDUFA2, GIMAP4, CRIP1, ANAPC11, SLPI, CIAO2B, ATP6V1G1, TERF2IP, KLRF1, RPS3, SYNE2, TAGLN2, DUSP10, SURF1, KLRC1, CETN2, S100A4, BNIP3, MRPS16, CD151, NIBAN1, COA4, RPL27, LACTB2, DDX5, CD7, MT-ND4L, GZMH, COPZ1, MRPL21, CARHSP1, PSMB7, EMP3, MT-CO1, RANBP1, MGMT, CHMP5, RPL18A, HADHA, RHOC, EBP, RPS28, MX1, SUMO2, BTG3, MT1F, CTSC, FAH, UBC, MT-CO2, HLA-DPB1, G0S2, IL2RG, CDKN1B, NDUFB8, RPS20, UQCRC2, MIDN, CFDP1, CHST12, POLD4, IRF7, RGS2, GNG11, AAMDC, DYNLRB1, UBE2B, PYHIN1, GNPTAB, BIN2, ANXA1, SDHB, SUN2, HLA-B, ENO1, SEPTIN7, ATP5IF1, DHRS4L2, SEC11A, ANXA2, DDIT4, TMEM37, JUND, CCDC69, FXYD5, SUCLG2, SRP14, CYTH1, CA2, CD3D, NDFIP1, NDUFB5, LGMN, PSAT1, TCEAL4, CTLA4, COX14, PRDX2, HLA-DRB1, SPINT2, NDUFA6, KRT8, PTGES3, CNN3, POLDIP2, EIF2AK2, COX7B, NAMPT, BAD, PLEK, HIBCH, NCR3, RPL39, CBR1, BORCS7, PSMB5, AP3S1, TNFAIP8, TRAT1, TIMM8B, CDC42SE1, BHLHE40, NDUFA8, CD8B, COX5A, RNF145, HSD17B14, CASP1, U2AF1, LGALS1, RPS27A, MTIF3, SDHD, CUEDC2, LYPLAL1, ADAR, SMIM24, ADD3, COX4I1, NDUFA11, DDX17, CDV3, SFT2D1, LYST, ATP1B3, PLAAT3, SLC25A3, PPCS, PRDX6, MAOA, MRPS18B, SLC6A13, HLA-DMA, RPL37, HSPA6, PTPN22, CST3, CELF2, SMS, PPP2R5C, TAOK3, YWHAE, ATP6V1D, ZNF90, TYROBP, MRPL55, DDAH2, SERPINH1, DHRS7, BAG3, CYTIP, ARHGAP9, FAM162A, HLA-A, ARHGEF1, AMN, ST13, SIAH2, HMGCL, S100A10, RAC1, HSH2D, NDUFA5, EIF5A, CHMP1B, GGACT, FIS1, RAB29, RPSA, PDIA6, FKBP1A, TPI1, ROMO1, GSTA1, SAMSN1, ACTG1, CHMP2A, SOD2, C1QA, ALDH9A1, LAMTOR2, BEX4, SPAG7, PPP1R15A, SOD1, AHSA1, SH3YL1, KRT18, PRELID1, SDHC, RPL29, RPL38, ISG15, GLYATL1, PIN4, NR4A1, CAP1, NMB, DPYS, RHOH, ALOX5AP, STIP1, KRT81, ZEB2, RAB11FIP3, ABI3, QPRT, BTN3A2, GEM, CFL1, APOBEC3C, RENBP, FGR, COA3, KHK, FAM151A, SLC25A11, NACA, SP100, GCHFR, ANXA4, APOBEC3G, HLA-C, TCEAL8, ASAH1, DNAJB4, SYNE1, NDUFB2, RBP4, ATP6V1F, CALD1, CHMP3, APOL6, SEC11C, RPA3, GZMM, PPM1G, NSD3, NR3C1, RPL24, SQSTM1, HDDC2, RAN, STAU1, CCNH, CTSH, HBA1, ATP5F1C, NAPRT, PMM1, MYL12A, PRXL2A, SRP9, RPL12, CD74, TXNDC17, ECH1, H3-3B, CD6, CUBN, PSMB6, PCK2, DPY30, AP1M2, ZNF292, RGCC, CAMTA1, SLC7A5, TMIGD2, TLN1, ESD, AIFM1, GSTK1, RPS15A, KGD4, MTHFD2, TBC1D4, UBE2F, NKG7, HLA-DQB1, MRPL36, P2RY10, FABP3, PNKD, TMSB4X, GZMB, IFITM2, ITM2C, TXNIP, TFDP2, POLR2I, CITED2, APOM, UQCRC1, LAMP2, MSRA, ANP32B, HLA-DRA, GADD45A, PTP4A2, TAGAP, KRT19, ACAA2, SLA2, LEPROTL1, SRSF7, MRPL20, OAS1, GIMAP5, XBP1, GATA3, RAC2, COX17, MRPS6, ALDH1A1, CLK1, XCL1, PHGDH, AKNA, ADIRF, DEFB1, PNISR, DMAC1, NDUFS7, PSAP, PKM, TLE5, NDUFA3, TINAG, REL, NUDC, CHURC1, RPL35, YWHAB, ASS1, H1-2, PTGER2, UBE2L6, SLC3A2, MOCS2, TRAPPC2L, HTATIP2, TMSB10, MRPS21, PBLD, ANPEP, RPS14, SURF4, TANK, LAMTOR4, MRPL41, PPP2CA, PAIP2, ABHD17A, TYMP, HNMT, FOS, NDUFS5, CTSA, SH2D1A, CD4, AKR7A3, SLC2A9, RESF1, PIM2, SPP1, PTPN4, LY6E, RPL8, RDX, PCK1, SCRN2, TOMM7, TMEM176B, PDE3B, TGFB1, MMP24OS, RPS21, ALKBH7, TST, AHCY, RSRP1, EIF4A3, RPL27A, DECR1, LAG3, STAT3, TOX, TSPAN1, PABPC1, EIF3J, ZFAND5, KRTCAP2, ARHGAP30, IRF1, ARF6, RPS3A, MRPL52, GPATCH8, HAGH, TAF1D, CXCL13, IL32, IFIT1, DHRS4, PLP2
Column: 41416_2024_2617_MOESM2_ESM.xlsx-Human_T_NK_cells-Human_T_NK_cells

Genes (2387): SFTPC, ZNG1E, ATP5ME, SMPD3, GNA12, PSME1, ADM, PRRC2C, DENND4A, PDIA6, PNLIPRP1, ZFP36, SGPL1, RPS18, PFDN5, BIRC2, SPG21, PHB1, RPL36, YWHAZ, DYNLL1, INTS10, SUSD6, MT-ATP6, HLA-DRA, KIF2A, FAM133B, SRSF5, NUBPL, VAV3, DAB2, OGT, DNAJA4, SAP30, LY96, CARD16, PTPN6, VPS51, SPINK1, CXCL9, CRIP1, CD83, PNISR, CPNE3, UNC119, SERPINB9, TESC, PHYKPL, PALD1, RBBP6, CYB5A, MRPS28, AMIGO2, SMCO4, IL10, IL1R2, COL1A2, LILRA4, SDS, ETF1, C1orf162, SNRPB2, OLR1, RALY, SLC44A2, CYP27A1, MRPL23, PSTPIP1, TMEM243, DSE, ATP2B1, STAC, MYL12A, GADD45B, RPSA, NOTCH4, ACSL1, RPL17, IFITM2, DENND1B, CH25H, PDCD4, ALCAM, CPVL, PDIA3, CD81, NFE2L2, GAL3ST4, PON2, APOE, MYLIP, NCF1, PSMA7, MYBL2, YWHAH, ETV3, MT1X, ATP5MF, CCL2, SHOC2, ALDH2, SVIP, PCBD1, FLNA, PTMS, FXYD5, HMGB2, IRF7, G0S2, SUB1, STAB1, MDFIC, TMEM147, RNASE6, TOR1AIP1, ERCC1, ZNF106, TFPT, HLA-E, RASGRP2, STXBP2, TNFRSF1B, RBBP4, GNA15, B2M, ST3GAL5, CD1E, ACSL3, SRGAP1, TUBB6, SCAMP2, NDUFA1, SRRM2, TMEM230, HBEGF, CAPZB, DEGS1, PFKFB3, SLFN11, BKGD, MFSD1, UBL3, TNS3, DNTTIP2, LRRFIP1, H2AJ, SCD, C9orf72, TRMT6, MAML1, RPS14, MRPL50, MAPK1IP1L, IGLL5, CCDC50, THOC2, ARPC3, RASAL2, DUSP1, RPL29, IMPDH2, TMEM176A, S100A10, EIF2S3, SEC11A, FBXO27, HERPUD1, SEC11C, PARP10, MYO1G, ARHGAP22, TMEM167A, MT-CO1, ID3, SMARCA2, TSPYL2, TLR2, UTRN, PKM, APOL3, KPNA2, CLTB, FKBP5, RPL26, EDEM1, DDOST, SNX18, FHL1, QPRT, MPC2, IDH1, MRPS15, P4HA1, NDRG1, SNX3, HLA-DQB1, TUBA1B, FOLR3, SLAMF8, SQOR, CCND2, UBE2J1, RAMP1, SPIDR, TSPAN3, HSPD1, RPS5, WDR74, INTS6, RAB8B, ALDH1A1, COX20, GIMAP2, GLYAT, BHLHE40, PPP1R15A, DYNLT1, P2RX1, RALA, ACTG1, VASP, WIPF1, BLVRB, SERTAD1, RNF126, RRAGD, RAPGEF2, ANKRD12, PRRG3, PTGIR, PMAIP1, LIMS1, FUZ, PRKCH, HLA-DOA, TRAF5, MYL6, CCRL2, PLAU, LPAR5, ATRX, PRKCB, TBC1D10C, S100B, BCL7A, FDX1, SCCPDH, TCF7L2, ENO1, CLDN10, AQP9, AKAP13, SFTPA1, SLC40A1, ENSA, TMT1A, MANF, CLU, NIN, RPL34, PPARG, NMI, LCP1, TMEM176B, CD63, ADGRE1, ATG3, SPI1, RPL41, APOC1, NAPA, ZC3H11A, COPS3, RAP1B, TOP1, NRP2, CYBB, FOS, CUX1, H3-3B, ATP5MC2, RILPL2, RUFY3, GSTA2, DERL3, CD1D, PSMB3, OPN3, HIGD2A, SH3BP2, MYDGF, GSTO1, MPEG1, PDLIM7, CCNH, CCL4, LILRA5, STK17B, PTGER4, VAMP2, HAVCR2, COTL1, IRF2BP2, AOAH, PMP22, RSU1, SRSF11, AKIRIN1, RPL15, ANKRD37, MRPL14, ADTRP, TIMP1, DNAJC4, MME, SEPTIN11, CKS1B, HNRNPA1L2, CD36, IER2, PRR13, DNAJB6, FOXN3, ARPC4, RHBDF2, FBP1, PCK1, TSPAN14, RPL39, UQCR10, TCN2, KLF13, RIDA, DBN1, GLRX, ADGRE5, BCL2L11, NUCLEOLIN, RPL22L1, CSK, PRMT9, HBA1, HNMT, DCXR, SQSTM1, HLA-DPB1, SRP14, CLTA, FGD2, FOXP1, AFF4, CLIC3, MCEMP1, ETV5, RPLP2, MTPN, GPI, KLK1, SMARCA5, BST2, CEBPD, PTGS2, TMEM97, SORL1, RPS13, SLAMF7, CHPT1, ATP6AP2, SERBP1, HEXA, GLDN, FEZ2, C1QB, CPM, UBL5, TAF7, SMG1, ZNF267, MT-ND3, KHK, LPIN1, UBB, UBE2S, RPL24, TNFRSF12A, CD74, TXN, CTNNB1, FCGBP, KLRB1, PNRC1, ST13, TMEM219, OTOA, ATP1B1, FAM89A, CD99, HSP90AA1, POLB, BAG3, SMDT1, C1orf54, VMP1, LYST, DNAJB4, TCEA3, SLC16A10, CD44, TTYH3, FNBP1, CLK1, PKP2, GBP5, GLIPR1, ECHDC3, NDUFS4, IFI6, PNLIP, TSC22D2, SH3BGRL, ISG20, HECTD1, ARHGAP15, AGTRAP, ETS2, NIBAN1, PLXND1, BBOX1, AKNA, JUND, MAP4K1, POR, CORO2A, GZMA, MT-ND5, MGAT4A, TRADD, JCHAIN, SDCBP, CLEC4C, RUBCNL, ANXA7, C11orf58, BRD4, PSMA6, SLC4A4, ZMYND8, ATOX1, ABL2, NAP1L1, CORO1A, HAPLN3, ARID3A, MS4A7, EVL, MGST2, ATM, TNFSF12, SSR2, TNIP2, CELA2A, BBLN, ICAM3, CITED2, NBN, ADIRF, FUS, ALOX5AP, CTSL, TIPARP, NCOA7, CPA2, TNFAIP3, SEMA4A, CCT4, ATP5MC3, CXCR4, SFMBT2, RPS10, DCK, ITGA4, CD86, C1QC, C5AR1, EBI3, DHRS7, ALOX15B, IL7R, TMPO, RND3, TMX1, C1QBP, PRCP, PLK3, FAU, TAF9, NRP1, MTHFD2, FERMT3, DMAC1, HSPA6, ATP13A2, ACTA2, STAT1, SH3KBP1, GRSF1, TACC1, FOXN2, PPP2R5C, GM2A, POGLUT1, ATP6AP1, PSMB2, CDH23, IRF1, SCT, SELENOK, TIPIN, TAGLN, NOP58, SIDT2, ALOX5, SCARB2, ELF2, COPE, MT1H, PIK3R1, TYMP, PLPP1, SATB1, FSCN1, LUC7L3, RPL37, DDX21, TRAF1, SHD, CDK2AP1, ACP2, HLA-C, A1BG, THAP2, C1orf21, SULT1A1, OAZ2, ADAM9, TGIF1, COMMD6, RPLP0, PLXDC2, BIN1, TNFRSF9, CNOT6L, CCDC186, RGS18, NUCB1, SNRPN, DBNL, ATP5MJ, MYD88, ODC1, LDHA, ANKRD22, LPAR6, RPL36A, TAMALIN, PPM1G, CD7, CD52, CD226, CSF1R, SLC1A5, MAP1A, BTBD1, BIN2, GRK6, PARP14, VASH1, CXCL8, RBM38, CMKLR1, GRINA, SH2B3, CASP1, H1-10, PLA2G7, GZMB, VPS35, CD38, MAP3K1, RPL28, MYADM, PPP1R14B, AQP1, TPT1, RNASET2, CCR7, MRE11, POLR2L, S100A11, IL2RG, PDLIM1, MGP, HCST, NCBP2, ITGAX, ERGIC1, USF2, MT-CO3, LAMP5, ASB2, ZMYM2, IVNS1ABP, IL1B, APBB1IP, DAAM1, NUMB, ASAP1, UGCG, CD300E, ACOT7, FAM53C, ERO1A, PIK3IP1, HEXB, CLN8, FCGRT, HES1, TDG, CD48, DOCK5, CREBL2, ZNF652, ZNF90, HNRNPH1, EIF4E, YIPF4, C1QA, MCM5, CTSB, SLIRP, ARLN, TLE5, PAG1, GAPT, DUSP4, PHLDA1, DDB1, SPOCD1, GLUL, BCL6, APIP, HIBCH, NME1, RGS10, CCDC47, H3-5, ABRACL, CCND3, MRPL36, GCC2, ZNF791, ZFAND2A, LTC4S, FNDC3B, HLA-DQB2, EPHX1, XCR1, CYTH1, DEFB1, SLC25A3, SHTN1, RPS26, SCN9A, CCL3, P3H2, SIAH2, SRI, PCGF5, EIF5B, SCAMP4, UBL7, TNFAIP6, ARL6IP5, TAGAP, NFKBIZ, KIF5B, CCNL1, HPGDS, MXD4, PSMB10, PDK4, TACSTD2, KCTD12, ITGB1, IL32, NACA2, FOSL2, TMED10, IER5, GPR34, DRAP1, RFTN1, IRF8, SLC35E1, EPB41L2, FXYD3, CKS2, HSPB1, TCOF1, CD151, ANKRD11, TMEM53, NFKBID, ATP1A1, MAP1LC3B, RPL22, SRGAP2C, CAMK1, PRMT1, CPE, SARAF, SNX2, FCER1G, SRPRA, SLC2A3, PLSCR1, OSTC, MMP19, SEC14L1, CCL22, ZNF22, UBN1, HMOX2, LCP2, SNX10, PRPF38B, MAP4K4, RPSA2, EIF2AK4, CDC42EP3, RAB13, AKR1A1, CYRIA, C3AR1, SH3BGRL3, TMEM50B, UBALD2, RPL21, TSPAN4, NDUFC1, HCFC1R1, SSR4, EIF4A2, AMY2A, TCTN3, HLA-DQA2, CES1, CCAR1, ELOVL5, ASCL2, NET1, PLAC8, RNASE2, RPL13A, AKR1B1, RBP7, APP, MZT2A, FMNL1, ECH1, PPIB, SMIM30, ARHGAP45, TTC17, PTPN2, VMO1, TMEM141, RPS3, CD93, KRT5, TNFRSF4, ACER3, EMP3, UPF2, ASS1, FFAR4, IGF2R, COX5B, PIK3AP1, GPBAR1, PGK1, CD79B, LAMP1, NOP10, CFP, RGS1, PRXL2A, ATP2C1, PTPN12, HCK, CD300LF, DUSP5, ILF2, TPM2, MAPKAPK3, LILRA2, NDRG2, CLEC10A, INHBA, ZNF672, TLE4, CSF3R, GNG11, SNAP29, ARGLU1, CCL23, ARPC5L, H1-0, CASP4, SEC61G, MAP3K2, RB1, TP53I13, NBPF19, GPR65, HDAC9, CDKN1B, LITAF, FOLR2, ANXA2, SELL, GPX3, TNFSF10, MGLL, GAS6, PTPMT1, RHEX, BCL3, RTN4, WTAP, SLC38A1, CFLAR, CLEC4E, DUSP2, LAMP2, CTSD, VCAN, SOX4, SUPT5H, EEF2, RNF130, ATG12, ARID4B, MMP9, CKLF, TMEM258, MARCKS, ROMO1, OST4, RGS19, SLC30A1, EIF4A1, RHOBTB3, NOPCHAP1, CHKA, MATR3, ARL14EP, MRPS6, RNF144B, CTSZ, ASAH1, DNPH1, SMARCB1, RPL12, CD2AP, TAX1BP3, TGOLN2, IFNAR2, DNASE2B, RPL30, PIM2, MAF, DECR1, SCAF11, AGPAT2, C1orf122, PAXX, RNF138, TMEM107, RBM39, LILRB3, NECTIN2, FABP3, TCEAL9, KRT18, CD4, RPL35, TUBA1A, GIMAP5, CBFA2T3, HLA-DRB1, COX7C, BNIP3L, GYPC, MDH1, LHFPL2, HNRNPA0, RPS6KA4, RPLP1, MGST3, S100A9, EIF4A3, PAK1, LGALS2, TSLIG1, MT-CO2, PTRHD1, NRDC, GCA, NPL, CCND1, ALDOA, NPM1, LRP1, EPSTI1, ACBD5, SYAP1, CLEC4A, RAB7B, GNA13, JUNB, PLAUR, NHSL2, PSIP1, TCIRG1, ENPP4, ANXA4, PKIB, FOSB, METTL9, MT1E, U2AF1, ADGRE2, DYNC1I2, PBLD, ST6GALNAC4, RTN3, GZMH, AHI1, CCL5, GARRE1, MRPL57, TUBB4B, CTSC, CD59, EMB, TNRC6B, H1-2, SLC2A6, CAMP, SLC7A11, BLVRA, FPR2, RPL32, CTTNBP2NL, ARID5B, PCM1, ADORA3, RPL14, PGAM1, SH3YL1, UBE2D1, RNF5, RPL38, NUDT22, PLTP, ZNF331, NGLY1, MARCKSL1, PIM1, NCEH1, SIDT1, TNF, GSTP1, FBXO6, EVI2A, DDX10, HDDC2, CD302, SRSF10, ICAM1, DOK2, BANP, RPS16, LMNA, IL4I1, BCL2A1, RBM3, TRAF4, GSTK1, DDX17, CTSS, API5, CCDC66, NCOA4, UGT2B7, YBX1, ACTN1, HLA-B, FLT3, FCGR2A, ATF5, SSB, CCDC12, MEF2D, LRPAP1, JPT1, G3BP2, LYRM4, ST3GAL4, SLC44A1, SLC37A4, NFKB2, TTC19, CELF2, HTRA1, CCL20, CLNK, OSM, DLGAP4, PTPRC, SYTL3, FCGR3A, GNG5, SOCS3, WASF2, SLAMF9, KYNU, MYO6, LDHB, CTRB1, HLA-DMA, SKIL, TOB2, CD37, GPBP1, MYO1F, CTSA, UVRAG, VSIR, STAT2, GABPB1, EAF2, RNASE1, CPPED1, LAIR1, NABP1, SAT1, GAPDH, HSPE1, SUCLG1, OAZ1, TMEM109, EIF4EBP1, DNAJA1, RPS21, ZC3H14, CHMP5, FKBP2, SLC7A7, ADAP2, HLA-DRB5, RPL36AL, CD274, IMPACT, GUK1, DDAH2, POLR1F, RPL10, REG1B, NAMPT, ASMTL, VEGFB, ABHD5, CXCL16, RANBP2, MRPL52, TMED5, IL18, PDZK1IP1, FAM177A1, SEMA7A, RASSF4, BAZ1A, GNAO1, SLCO5A1, IRS2, ATG101, ACAP1, SERP1, DGAT2, CD3D, FKBP15, EIF6, PPA1, PPP1R14A, TM4SF1, S100A4, USP36, JUN, CWF19L2, BEX3, GCH1, RIN3, FADS1, LUM, BEST1, RAC2, STK17A, FYB1, MORF4L2, EMC7, COX7A2L, TMA7, NOP53, DAGLB, COL1A1, CDK9, ACTR3, MSN, ZNF281, HIGD1A, SPP1, HNRNPUL1, PSMB8, TERF2IP, RPS6, HMGN2, ARL6IP1, RPS29, HLA-DPA1, AGPAT1, VTI1B, CTNND1, SEC61B, ACAT1, LILRB1, AP1S2, RNF213, SDR42E2, SRGAP2B, RASGRP3, PRNP, SLC39A8, SRSF2, ADAMTSL4, CHORDC1, PRKRA, CNTRL, TOB1, ARRDC4, PTP4A2, HLA-DQA1, SEPTIN7, RACK1, SPATS2, PLEKHO1, TSC22D3, HNRNPA3, TXNIP, RPS25, TAP2, SLC25A19, SMIM14, PRDX1, TRPV2, POLR2K, ATP13A3, CCL19, PLD4, FCER1A, C3, LRRC26, REPIN1, GGNBP2, GNG7, CD68, ADA, REEP5, TREM1, NDUFB1, HSPA5, RSAD2, CSTB, LYSMD2, RPL7A, UXT, AMY2B, GRAMD1A, CHST15, CD9, CLTRN, EVI2B, GABARAPL2, ARF5, FCN1, POLE4, MGST1, TGFBI, ANXA11, SIGLEC10, SRSF3, NBEAL1, TKT, TMF1, TENT5A, MT1F, RPS17, TUT7, TIMM8B, SLC11A1, NAV1, LY86, CD69, ANP32A, MXD1, GCHFR, IFITM3, SCO2, DEPP1, FPR3, NDUFS5, RGS2, SLC15A3, UBC, GGA2, MIF, FNIP2, RPL23, NDUFA3, RHOC, SLC4A7, SLC20A1, GPD1, UBE2D2, FCHSD2, SPRED1, ZBTB10, SCGB3A1, PICALM, ZNF302, SELENOS, SP110, BASP1, ROCK1, NMB, IL16, TGM2, BLOC1S2, RAB11A, RPS2, EIF3D, FXYD2, CHST12, TOR3A, JMJD1C, SERPING1, KDM2B, TMSB10, BACH1, FABP1, LYL1, CSRNP1, RPS19, ANXA5, NAA38, CDK11A, HLA-F, SSBP1, RPL27A, CXCL5, MAP2K3, PEA15, NUCB2, CCL13, PLEKHJ1, SON, ABCA1, OLFML3, ZNF703, ALAS1, GK, MCOLN2, CCL3L3, POLD4, EIF4B, RPS15, GATAD2B, OAS1, RPL23A, HMGB1, P4HB, H2AZ1, NIBAN3, UNC93B1, RPL19, FCHO2, ACAA1, MT1M, PTGES2, MOB1B, CCL17, SRSF6, GPR155, UQCRB, EIF3L, TMEM14A, DRAM2, RPS11, IGFBP2, SUSD3, PPP1CB, SRSF7, CPA1, HSP90B1, CENPC, CREB3L2, GSN, RPL5, HSBP1, VIM, OTUD1, MKNK2, EHD1, DEPTOR, STOM, GCSAM, PSMG2, MERTK, BRD2, SERPINF1, IDI1, FNIP1, TBC1D4, ERICH1, F13A1, WARS1, CREG1, EEF1D, EGR2, MED13L, FUCA1, JTB, ALG2, ATP6V0D1, KLF3, CBX6, CYCS, GNLY, CCL18, COBLL1, VAMP8, PLP2, EGR1, GINM1, TPM3, CYB561A3, INPP5D, CEBPB, BZW1, AFDN, ARL4A, EIF3F, LAPTM4A, LILRA1, ATP5MK, TUBA1C, CHCHD10, AVPI1, NUDT1, DDX18, BNIP3, RIPK2, GADD45A, FAM110A, DFFA, VSIG4, P2RY13, SPOP, NUP214, MMP2, KCNMB1, MT-ND4L, SELPLG, IGSF6, DENND3, RPS4X, NAAA, APH1A, RYBP, PPP1R15B, ACTB, MDM4, NKG7, CYP2S1, BTG2, CTRC, SELENOP, ARRDC3, COX7B, SYTL1, LTB, DDIT4, PRODH2, SERPINF2, SAMHD1, BRI3, GPR137B, CTRB2, SGMS2, SF1, TTC3, RNMT, LSM6, COX16, MAFF, MBP, PCOLCE2, YBX3, MAN2A1, POLR2J3, BAZ2B, NBPF14, FDFT1, H2AZ2, GRK2, EEF1A1, KLHL24, RGL1, IFI30, APOM, NDUFA13, MPP1, DENND10, MRPL18, CALHM6, TMEM37, RAB32, KTN1, HK2, MEF2A, CST3, PSTPIP2, ACO1, PLAAT4, BEX4, VPS37B, PLIN2, ITM2C, B3GNT7, HNRNPA1, PLVAP, DPEP1, PLCD1, MRPL3, GPR84, AQP3, SCIMP, PDE4B, CXCL2, IRAK3, LAMTOR4, ANKRD44, AP2S1, H4C3, SEPTIN6, ENG, BATF3, SVBP, PTMA, CDK2AP2, IFIT2, ADAM28, SESN1, PLEK, EGLN3, PLA2G1B, RPL18A, ANAPC16, HES4, SPIB, LY75, PHACTR1, S100A13, ALB, LYN, IDH3A, MT-ND1, NAT8, POU2F2, GPR171, STMN1, RAB9A, SF3B6, ATP6V1E1, PNPLA6, EIF1, EDF1, KAT8, RNF145, A2M, TCF4, ERP29, TMBIM1, ZFHX3, ARL5A, MAP3K13, ARAP2, GADD45G, PAIP1, ITGB7, SRGN, PTPRE, ANTXR2, EIF1B, GNL3, DAD1, EIF5, FKBP4, PXDC1, CLEC12A, LCN2, ABCG1, KCNK6, TBXAS1, TMEM14C, SULF2, CHN2, SLC31A1, ISCU, AKIRIN2, SNRPG, FCGR1A, SCP2, RPS3A, ELF1, MZB1, SNAP23, RXRA, BCLAF1, MAN1A1, ABHD12, SLC15A4, POLR2A, FBL, PGLS, CREM, EMP1, PSMA2, HSPA8, IFI35, EIF3E, NFKB1, CNN2, TAGLN2, CHMP1B, NPC2, BCL11A, LGMN, RSRP1, CARD11, BCAT1, ST14, SPCS3, IFI44L, IL15, PSMA4, PTP4A1, CDKN1A, DDX5, KLF9, SINHCAF, OASL, PPP1CA, TES, NR4A2, SNRNP70, CYB5R3, HSPA1A, CLPS, SPARCL1, MIDN, TNFRSF21, IFIH1, SCGB1A1, RASSF5, ATP6V1H, SPARC, CNPY3, NKTR, RGCC, ATP6V1F, RAP2B, SRGAP2, CDKN2D, LIMD2, IFI27, RPL18, MED10, ANPEP, HACD4, GNAS, MS4A4A, EEF1B2, SPPL2A, DIPK2A, DNASE2, CXCL11, BSG, TFEC, CFD, PPM1F, PPT1, NBDY, YPEL5, MX1, PARM1, ZDHHC3, CD14, SP100, IFNGR1, HCAR2, GPA33, NSUN6, PNPLA8, GP2, INSR, IDO1, LPCAT2, H2BC12, REG1A, MT-CYB, COLEC12, SMPDL3A, DDX27, CMTM6, SCTR, SDC3, PABPC1, UQCRHL, EIF3A, ARL4C, C12orf75, LAP3, NUDT16, TIMM13, EML4, HIVEP1, MLPH, TRAF3IP3, MT-ND6, LIPA, ZFYVE16, TGFBR1, ECSCR, FAM107B, PKN1, STK4, PCBP2, MTR, RPS20, RHOB, NR4A3, HSPA1B, TAPBP, NDUFC2, IL13RA1, BLOC1S6, MIF4GD, TSPAN33, POMP, PPIC, ID2, CLIC2, GBP2, PRSS3, RCSD1, MMP7, KLHL8, RBP5, MOB1A, RIPOR2, CIRBP, HNRNPA2B1, MREG, PPP1R2, NR3C1, CHD1, LMAN1, KLF10, ETHE1, ARL5B, NXF1, CDC42SE1, HSPH1, SOD1, UQCRH, ARFGAP3, TCL1A, CRYAB, NINJ1, FLOT1, JAK1, ABI3, MLEC, SPINT2, KLF4, SMIM3, CYSLTR1, PDGFB, BUB3, IDH2, GRN, AP3S1, KRT8, CD53, ANXA1, FMN1, THBS1, NOP56, TIMP2, ZBTB16, CEP350, PLEKHA5, ZFP36L1, NR1H3, MARCO, GATM, MAT2A, INPP4A, OGFRL1, SYCN, PHF20, DDT, CACYBP, TRIP10, SLC27A3, NADK, TM6SF1, IFI16, PRRG4, SNW1, ANXA6, SAP18, DRAM1, RPL9, ENPP1, SVIL, ARHGEF1, TSTD1, SAMSN1, AKAP9, CLEC5A, LACTB, STX6, GAA, BCAS2, ARF6, RRBP1, PAPOLG, GLIPR2, PECAM1, HPD, FAAP20, CLDN7, CDKN1C, IDS, AP2A1, RBM6, KMT2E, PGD, RPL37A, IKZF1, PHLDA2, IFT25, DST, ACTN4, CAPG, STX11, PELI1, FPR1, ARPC2, RNASEH2B, TPP1, ZFAT, WAC, PILRA, CA2, TSC22D1, ATF6B, CAMK2D, PLD3, UMOD, LSP1, CXCL10, SORT1, FTL, FILIP1L, CALR, LTA4H, AREG, ANAPC5, EIF3H, COQ7, FUOM, KLF6, CCSER1, LBR, INSIG1, TSNAX, SLC1A4, SPHK1, APOL6, HIF1A, OSCAR, TNFAIP8, RETN, RPL11, CORO1C, RMDN3, CYRIB, N4BP2L2, THEMIS2, NASP, ETV6, DNAJC15, HBA2, SERPINB6, MT2A, AGRP, DDX3X, BTLA, NR4A1, SPN, KDM6B, KDM5A, LPL, SMCHD1, BUD23, HMGA1, MNDA, KRTCAP2, APOBEC3A, S100A8, IFRD1, DPYD, RNF19B, IL15RA, IFIT3, TMSB4X, HSP90AB1, SLC25A33, CCL3L1, PARP1, LY6E, BLNK, CLEC7A, TNNI2, ZFP36L2, CXCL3, RPS15A, SERPINA1, ZDHHC4, MSR1, RPL8, SSRP1, GPNMB, EREG, FGL2, RPL3, CHD9, ISG15, SMS, U2AF2, PYCARD, QPCT, MTSS1, SIVA1, ABHD15, POLR2E, BDH2, CSGALNACT2, CPB1, ADAM17, ENPP2, OCIAD2, VAC14, NUPR1, MRC1, MAP2K1, KRT19, CNDP2, PMEPA1, ATP5PF, SLA, RPL13, CLEC9A, CCDC69, PRKAG2, SYNGR2, RUNX2, ATF3, IGFBP7, RPS27, MZT2B, DDX24, RUBCN, RPL4, CD40, LRRC25, SPCS1, PTCRA, RPL10A, OGA, APOL2, NAALADL1, CD80, SMAP2, TSPAN13, COX6B1, TPD52, AKR1C3, SNRPB, VAMP5, COXFA4L3, CSF2RB, SNRPD2, KLHL5, AIDA, HLA-DMB, TAP1, TSPO, CXCL1, TREM2, MCL1, MMP14, LAD1, PHLDA3, BAG1, IL1RN, ELL2, AXL, RABGAP1L, CD47, HMOX1, NLRP3, SDC4, HNRNPU, GLA, CD84, CXCL14, TNFRSF18, PPP6R1, RPL7, GPR157, OAS3, BHLHE41, VAT1, ZC3H12A, MT1G, WSB1, GPR183, CXXC5, CHCHD2, RPL35A, PPM1K, PARVG, PPM1B, MAFB, STING1, BTG1, CYFIP1, RELB, NCF2, H3-3A, GNS, MACC1, LAMTOR1, NSMCE3, PNMA1, CMBL, YAF2, GBP1, ANKRD28, FKBP1B, GPCPD1, GSTM3, NEK8, SNRNP25, PTPN1, REL, RNPS1, MRPS21, TNIP1, HAPSTR1, RASD1, OTULINL, RSRC2, TTC14, SPATS2L, CELA3A, GLO1, SBDS, NUB1, MBD2, ERH, GALNT12, SLC8A1, RPL27, RBM25, CORO7, BTF3, GSTA1, TPM1, FCAR, SLC25A37, CSF1, SERF2, CYTIP, CSRP1, EIF3K, ITGB2, R3HDM4, DYNLRB1, CYFIP2, PALLD, IFNGR2, PLBD1, GPX1, PRMT2, STX12, SLC7A5, P2RY14, B3GNT5, IRF4, NUP62, GPSM3, UQCRQ, S1PR4, BHMT, MAPKAPK2, CCNG2, LST1, C2, EIF5A, IL18BP, PTPN7, CTSH, CALM2, RHOG, PABPC4, FLNB, VOPP1, IL3RA, JARID2, TFRC, SLC25A6, ITGAV, EEF1G, DNAJB1, P2RY6, CD320, BID, LILRB2, SLX1A, UBASH3B, TNPO1, SDC2, ICAM2, RPS27A, SNU13, ECHS1, CSTA, ENTPD1, RESF1, KLHDC2, PER1, ACP5, HINT1, CDYL, ARHGDIB, SPON2, RASSF2, CALM1, KCNMA1, CLEC2B, SLC31A2, GIMAP4, NBPF12, TMEM192, ITM2B, EZR, TCP1, TRIM22, ARID5A, ADAM19, METRNL, MED11, OFD1, B4GALT1, LDLRAD4, PLAAT3, HCLS1, ESD, IER3, LYZ, MALT1, SWAP70, TNFAIP2, RHBDD2, SLC41A2, CHD2, FKBP1A, PARK7, APEX1, ZFAND5, NACA, CCNI, LIMA1, XBP1, CYTH4, ADISSP, SFTPA2, CCL4L2, SEL1L3, GPAT3, SNRNP200, GNG2, GBP4, CD163, TRMT112, HPGD, SIPA1L1, RELT, PTPRS, SAA1, SSH2, FABP5, SEPTIN9, FYN, DOCK4, TPM4, ADAM8, RPS9, RAB29, MEF2C, JOSD1, MS4A6A, DSTN, DAPP1, TNFSF13B, TOX4, RPS24, LSM5, CDC42SE2, NFKBIE, COA6, LGALS1, WDFY2, ARHGAP18, BIRC3, UBA52, RPL6, DNASE1L3, FABP4, MT-ND2, MTDH, CERS6, CRYL1, MIOX, ZEB2, BCAP31, PLGRKT, SMIM24, HLA-DOB, NFATC2IP, PSMB9, TM9SF2, IMMT, GLMP, NUDT3, ITGAL, HTATIP2, PDXK, CD55, HLA-A, N4BP2L1, FN1, LRRFIP2, COMT, SLC16A3, HMGN1, HYOU1, COXFA4, DTNBP1, ITGAM, ERN1, SNX6, ALKBH5, CCN2, ACVRL1, FCGR2B, OSBPL11, ABCE1, CD300A, C18orf32, C12orf57, UPP1, TUBB, BMP2K, AP1B1, LGALS3, USP53, PIM3, SIRAL2, DUSP6, DAZAP2, BCL2, KLRD1, RAB11FIP1, SLC1A3, PSMA5, RPS23, PRSS1, MSMO1, SNAI1, GDI2, TERF1, CFTR, S100A12, CST7, GIMAP7, ALDOB, AP2A2, NEDD9, SLC35E3, FGR, PRDM1, FRMD4A, RBP4, DEDD2, SELENON, EPC1, SFT2D2, IFT20, MIS18BP1, SFPQ, CALM3, COX5A, PSAP, PPM1J, GABARAP, NME4, PRPF8, RPS28, DCTPP1, DNAJB9, CYSTM1, CXCR3, CDK11B, CNIH4, PRELID1, S100A6, MAP3K8, WAS, CD2, CCDC59, SDCCAG8, PTGDS, COL3A1, HGSNAT, PPIF, FYTTD1, ZC3HAV1, TRABD, GMFG, SDF2L1, C19orf38, PMS1, IQGAP2, LRRK1, FRMD4B, VEGFA, ATF4, RNF181, PTEN, LGALS3BP, GNB4, OAS2, TNFRSF14, RBMX, KLF2, MAD2L2, RPS27L, WDFY4, SLCO2B1, STK10, RPL31, RPS12, UBE2L6, NRBF2, RPS7, MOB3B, LAMP3, SOD2, NXT1, PNP, RNF149, KRT10, NAA25, MT-ND4, BTN2A2, CADM1, NUCKS1, NHP2, GSDMD, SPTLC2, ST6GAL1, LYAR, CARHSP1, SAMD9L, CD1C, SNX22, HBB, CHAF1A, ARL8B, UCP2, JAML, B4GALT5, SERPINB1, SLC43A2, RPS8, ITGAE, CSF2RA, SNX9, ATP1B3, CELA3B, NNMT, RNF11, TRA2B, MARCHF1, TUT4, SET, BBX, TRA2A, THBD, CBX4, PET100, SUSD1, NDUFB4, OSBPL8, TRAM1, ARHGAP24, RAB20, GPX4, PRAP1, AIF1, LILRB4, SGK1, TMEM123, RBP1, PNN, NFKBIA, EAF1, CEL, RUNX3, RHOF, TPI1, PEBP1, ELMO1, FTH1, TLR10, INS, ELOB, PTGS1, NHLRC3, PSME2
Column: 41416_2024_2617_MOESM2_ESM.xlsx-Human_myeloid_cells-Human_myeloid_cells

Paper: PMC11014989
